Source: Rummagene, which extracts columns of genes from supplementary tables. Genes are given as human symbols even where the study used another organism, and not in the table's order.

Genes (6): DDC, FREM3, HBB, HSPA1B, SDC1, USP38
Column: jiv192.nxml--Gene_Name
Caption: polymorphisms revealed 10 SNPs (6 loci) associated with severe malaria (Figure 1 and Table **2**)  Severe Malaria AssociationsMinorHBBUSP38FREM3SDC1DDCLOC727982HSPA1B

Genes (37): ABO, ADGRL2, AJAP1, ARL14, ATP2B4, B3GALNT1, BCAS3, CAND1, CD36, DDC, FREM3, GAB1, GABBR1, GLI3, GRIP1, GYPB, HBB, HSPA1B, INPP4B, IRAK1, LAPTM4A, LTBP2, MECP2, MKI67, OXNAD1, PLEKHG1, RHO, RHOG, RPS6KL1, RRM1, SDC1, TBX2, TLR9, TPTE2, USP38, YLPM1, ZSWIM2
Column: supp_jiv192_jiv192supp_table1.docx-0-Gene_name
Caption: Supplementary Data

Paper: PMC4559194
